Paper: PMC10622181 (part 3 of 5)
Source: Rummagene, which extracts columns of genes from supplementary tables. Genes are given as human symbols even where the study used another organism, and not in the table's order.

Column: NIHMS1933889-supplement-2.xlsx-fALS_MN_DE_Genes_By_Mutation-PFN1_MN_Down_Unique
Caption: and found a substantial overlap in differentially expressed genes across fALS mutations (Figure S2D; **Table S1**)
Genes (314): DOCK10, PITRM1, PIK3R3, CCDC106, VSTM4, DCTN3, GYPC, NT5DC2, GREM2, TMEM178A, METRN, HTRA3, STK39, PRC1, PRAMEF15, CTXN1, SPRY2, NRSN1, TSPAN5, NBPF12, XPO1, LRRC20, B4GALT3, CNTNAP2, RPS29, GAL, VSNL1, CTCF, RABGAP1, BCAS3, GMCL1, EXTL3, RAF1, DIP2B, PROKR2, PABPN1, ZNF675, DCTPP1, PRSS33, CCNA1, JAM3, UBA7, RBMXL3, ZSCAN5B, AQP1, PHKA1, ST6GAL1, SVBP, PDK1, SBF2, GRID2, KLF18, FAM90A10, SYNDIG1, NPEPPS, TTC28, CRAT, AK9, RNF20, SOCS7, LRFN3, OPRL1, CSMD1, PAX2, ITGA9, ALG10B, OAZ1, SPEN, BBLN, MMP16, RFPL4AL1, PCDH8, UBE2S, FILIP1L, ZNF792, PNN, RFPL4A, BUD31, PCSK1, XRN2, PRAMEF14, NXPH4, PITPNC1, USP17L3, TRIM43B, AADAT, TCP11, PHC1, DUXA, BLMH, PRDX2, G2E3, SIDT2, CXCL12, PACS1, ZNF804A, TCP1, FZD3, CUL4B, USP22, DEPTOR, PCDHB2, PJA1, SELENOM, TRA2A, PPP1R1B, ZNF471, PPM1N, ASAP1, PRDM16, NTS, MGAT5, DIP2C, NSF, HTR5A, PCBP3, CERK, ASCL1, PARD6A, TRIB1, PCDHGC5, TRAPPC2, ZNF862, C2CD4B, SPIN2B, HSBP1, EIF2B3, ACAD8, AP4M1, SLC34A2, ARHGEF12, DPPA3, MAML3, SOX12, CHRNA5, BOD1L1, RBM23, C12orf57, PPP2R5D, ZNF358, LNP1, CD276, RNF145, SAXO5, ADD1, PTK2, FNDC10, KCNIP1, PDS5A, ZFAND5, TPRX1, MMP24, NABP2, LRRC34, FAM151A, CRX, CAPN5, MXD4, FSD2, KIT, CER1, NXPE3, GZMB, FRYL, SORL1, GPRC5B, POLR3D, TRIM43, PDE10A, PRADC1, PNISR, PRDM14, RFPL4B, ILK, VEGFA, PATL1, AIRE, PRAMEF13, SELENOW, KDM4E, C1QL4, BPTF, FAM171A1, HBA2, MZT2B, RGS2, MRAS, EXTL1, PRAMEF20, ARRB1, SLAIN2, PYGB, TRAPPC9, MBTPS1, CDH7, PAK2, RFPL2, CILP2, OSBPL5, PPTC7, ZNF25, FGF7, DACT3, H3Y2, CAPRIN2, CPHXL, GPR176, LBH, JPT1, LUC7L3, KCNK9, ST3GAL5, KIF3B, NBPF1, WDR82, THBS4, PSD3, KIAA0319L, TBC1D19, FRG2C, PAPPA2, MAPRE1, PRAMEF2, AIP, RTL8C, MBD3L3, CCDC188, LYPD1, PTGR3, ST6GALNAC6, SPATS2, ZSCAN4, LPCAT1, GNG7, ATXN7L3, LEUTX, NUDCD3, TERF1, TCTN1, RACGAP1, DCUN1D4, CIB2, PPP3R1, ADAMTS16, BMI1, ARGLU1, GPCPD1, PIK3R2, HNRNPA0, DPF1, RAB40B, TMEM200B, HOOK3, PRAC1, CALB1, ZBTB6, LDLRAD4, FCRL4, ZNF664-RFLNA, PRAMEF9, TTC7B, SLC25A53, JARID2, MAPK11, MCHR1, GFRA1, LANCL3, GNAT3, NDRG3, WDTC1, LRFN5, YLPM1, DUXB, RPSA2, ZFC3H1, SLC35F3, MPPED2, MEGF8, MMD, VPS35L, STK40, ALPG, TFIP11, ESD, GPR4, PIP4K2A, CUBN, ACVR2B, WEE1, ST3GAL3, MBP, EFR3B, SAPCD2, ENHO, MTR, PRAMEF12, MBD3L2B, TRIM64B, DYNC1LI2, USP7, ATOSB, PRAMEF6, METTL9, ABCA1, NUDT4, VAV1, USP5, ERI3, SLC35A5, CXCL11, ADISSP, HCN1, PCDHAC1, CALM3

Column: NIHMS1933889-supplement-2.xlsx-fALS_MN_DE_Genes_By_Mutation-SOD1-TARDBP_Overlap_Down
Caption: and found a substantial overlap in differentially expressed genes across fALS mutations (Figure S2D; **Table S1**)
Genes (116): DNMT3A, MPHOSPH10, KLF12, TMEM255A, ZNF592, NYAP1, KLC2, STOML1, IRF9, RNF111, PHEX, WDR13, FAM3D, PCDHA3, CLEC3B, TSC2, KIF1A, WFDC1, SCAF4, CORIN, SFSWAP, ADGRB1, AOC2, RAB11FIP2, RASGRF1, MAP3K2, PRRT4, KDM6B, DTX3, SORCS3, TSC1, CXXC1, WDR6, RRH, FAM53B, PTH1R, ANKRD54, TCF25, PPEF2, GDA, CLCN4, SNAPC4, ATP10A, CIZ1, PPARGC1A, FOXF1, DNAJB2, GNAL, XIAP, RRN3, KDM5C, PCDHA9, SPTBN2, LETM2, CASP9, DBNDD2, DMRT2, DCAF4L1, IQUB, RTN4, NLGN3, HDAC6, ACKR1, SNPH, FSD1L, FBRS, EIF2B5, RTN4RL2, TEX29, EOLA1, CACNB3, TRIM46, SYT14, ZSCAN9, TDRD6, JMJD6, REXO1, CDHR2, SFXN3, RIC8B, YPEL4, TRPC5OS, TIGIT, TENT4B, BACH2, ARMC12, CYLD, C16orf46, GADD45G, UCKL1, IRS2, DENND4B, CDR2L, SLC6A15, PP2D1, MAP2, LOC728743, PPP1R13B, INHBB, MNT, KPTN, SMG9, CDK17, CIC, CPNE4, ACSM4, PLPPR5, FMNL1, FBXO11, CD163L1, HIVEP3, HES7, MED12, DPF3, TMEM238L, ABCB1

Column: NIHMS1933889-supplement-2.xlsx-fALS_MN_DE_Genes_By_Mutation-SOD1-PFN1_Overlap_Down
Caption: and found a substantial overlap in differentially expressed genes across fALS mutations (Figure S2D; **Table S1**)
Genes (33): B3GALT2, BCL9, SPRED3, TENM2, SYNM, CDK19, P2RX5, KLK4, LIX1L, ASAP2, A2M, SST, HAVCR2, SMPDL3A, MAMLD1, SNX30, ITPRID2, ITGB8, FJX1, GFRA2, CBX2, MEX3D, USP12, SHOX2, HEY1, DBN1, TMEM271, PLXNA4, VASH1, LRP3, ADAM12, CYSLTR2, BCL2

Column: NIHMS1933889-supplement-2.xlsx-fALS_MN_DE_Genes_By_Mutation-TARDBP-PFN1_Overlap_Down
Caption: and found a substantial overlap in differentially expressed genes across fALS mutations (Figure S2D; **Table S1**)
Genes (845): EVL, SOX5, GLIS1, ATP2C1, FTO, CAMK2B, DNM1, CLIP3, PLEKHA1, LRP1B, MAP3K4, TMEM121, KLK1, BEST1, GABRB3, STXBP5L, C2CD4C, ANGPT1, LMNTD2, TFR2, BCL6, PLPPR4, TMEM121B, ANKRD44, TXNDC15, RUNDC3B, ARMC5, PLPPR3, PROKR1, PTMS, PSD2, CBFA2T3, RHBDL3, PSD, RIMBP2, RIPPLY2, NPR2, LPCAT4, OR13J1, NARF, PLEKHM3, NELL1, C11orf87, GLYATL1, RNF103-CHMP3, RHBDL1, NOL4L, ST18, B3GAT1, VWA5B2, EEF1A2, HCFC1R1, RARB, HTT, CEP250, CGREF1, GALNT15, CABP1, FAM219A, PCDHGC4, LYST, MADCAM1, FGF18, MAST2, CBX7, TBC1D9, CNTFR, SEMA6B, ECEL1, SCN2A, UBE2QL1, DNAJC12, LRRTM4, PAK5, A1BG, SCML4, MISP3, SUGP2, TCP11L1, ENGASE, RAB6B, MMP17, TBC1D2B, BAIAP3, EBF1, KCNA3, RSRC1, ZBTB18, TMTC4, RBM6, HSD3B7, GRIN1, ZNF418, LHFPL4, DIPK1B, GUCA1A, PLCB1, TAMALIN, RTBDN, MTMR11, TUBB4A, C2CD5, MLLT11, LINGO3, TNRC6A, PCDHGB7, ZDHHC14, UBE2E3, KLHDC9, GCGR, SYT6, RGS4, SEMA5B, PXK, RASL10A, CYP2C18, MTUS1, RADIL, HAPLN2, NPEPL1, TTLL9, MAP2K5, CLVS2, CTNND2, CAMK1D, JUN, PAK1, DNAH9, ENTPD6, OTUD1, DRD2, PTPN5, NTNG1, CHN1, KIFAP3, KIF3C, PLD3, LPGAT1, SHISA6, CYRIA, AGPAT4, SCAPER, DCX, MYT1L, PRR20G, CBLB, KCNB1, ABCA3, RUNX1T1, STXBP1, PCDH17, SMAD1, GPR162, LINGO2, MRTFA, RELCH, NPIPA1, TTLL7, UNCX, SOX4, THOC5, ZBTB26, TRPS1, ANKFY1, BRSK1, ABCG4, PCDHB15, KCNN1, VPS26B, PRUNE2, GARIN5B, PRKCG, MCTS1, GBF1, DIRAS2, CD99L2, AMER3, CDH12, PTH2, ATP2A3, SORCS2, SCAMP5, DOK6, HCN2, RAB33A, TMEM268, CYP4A11, RGS8, PARP6, RGS7, SARM1, JUND, C17orf107, DLEU7, TF, ZBTB41, CHRNB2, ABTB1, CCDC184, SAMD3, SLC4A8, MAPK8IP2, FRMD3, VPS8, STX1B, PLEKHG5, MCEMP1, TMEM178B, FMN2, BCR, PTPRA, TRPV2, SLITRK1, TUBB3, PDIA2, ACSBG1, PCDH10, PRKAR2A, SMIM38, XYLT1, CARMIL3, SORCS1, FABP6, EFNB3, SYT13, B4GALNT4, SPAG4, RNF44, SH2D3C, ST8SIA3, CPNE6, PDZD4, ARHGEF7, UNC13B, HMGCLL1, PCDHGA10, RIMS1, AFF3, CALY, NCBP3, ELFN2, SLC8A2, ADD2, ZBTB8B, ZNF555, CNPY1, SEZ6L2, RAB39A, POU6F1, RAB3A, LCOR, CCDC88B, CACNA1F, TRIM36, TNNI3, STX12, TMEM143, CRIP2, CA4, SLC29A4, HDAC4, CNTN1, SLC24A3, SPMIP6, CLASP1, LOC728392, RHOBTB1, CKB, MACO1, CACNA2D1, NEGR1, RELL2, NRXN1, HCN4, SNCG, B4GAT1, GDI1, NEIL2, DET1, KLHDC8A, ETFDH, RPA4, KIF19, KCNIP4, KLF13, RGMB, KIAA0513, NOVA1, PAQR4, THSD7B, NCKAP1L, UNC5C, MTMR4, ADCY2, OSGEPL1, HPCA, KCNIP2, SULT4A1, ATP2B1, XKR7, AGAP1, GABRD, IDS, GPR83, CCDC183, DPYSL5, CTBP1, CHL1, PODXL2, SEMA6D, CLEC2L, TMEM151B, ASNS, PLPP4, PROX1, SYT3, SOBP, JAZF1, BASP1, SAP30L, SEMA4F, DPP6, KDM1B, CD70, GTF2I, CADPS, ST8SIA1, TEKTIP1, KASH5, CREG2, ANGPTL3, PIK3IP1, EHBP1, WDR47, RTN4RL1, PCSK2, RAB11B, ABCG1, TMEM132B, CAMK1G, PIGZ, P2RX3, ACHE, CHGB, UNKL, HMCN2, FBRSL1, CUL7, CLK1, FRRS1L, TMEM198, GRAMD1A, ATP8A2, GRIN2A, CAMK4, EYA3, VAV2, KCNC2, PNMA6F, MAP4K4, BEND5, PDE4DIP, MYO1B, TMEM269, IGSF9B, TULP4, FHOD3, TARS3, RBMS3, PNMT, RCAN2, SLC45A1, ZNF630, SPIRE2, DHPS, SHANK3, GSG1L, DDN, KIF21B, ZNF697, ZNF385D, PPP2R2C, SESTD1, KIF5C, ZCCHC12, AMER2, LRIT2, SNAI1, PCDHAC2, KDM4B, DPYSL2, LSAMP, GABRB1, MACROD2, SMAP2, CITED1, KCNH3, PAG1, ELAVL4, IGSF21, EIF2AK3, ADAM11, REEP1, TMEM200A, LMO1, PLA2G4D, KCNA4, KLHL15, NPHP4, ATP1B1, MPP2, ITGA2B, SLC39A6, NMNAT3, SHF, EBF3, C1QTNF8, RSPH14, ERC2, EBF2, CLPB, KCNA6, DNAJB1, SRRM2, ARHGAP6, OTUD7A, CTTNBP2, UNC5B, ZNF556, PPP1R12B, RIMS3, ADCY3, SUSD4, GPC2, NPTXR, FILIP1, DLL3, ADRA1A, GCK, CPLX3, OVCA2, TSPOAP1, LGI3, NACAD, FBLL1, RNF214, KRTAP19-1, MROH8, PCDHGB4, ARHGAP20, TRO, NLK, KLK10, TSPAN13, DNER, SEPTIN3, HRC, STX2, JAK1, TUBA1A, KHDC1L, LMAN1L, ATCAY, LZTS3, CPEB3, ASXL3, VAT1L, TMOD2, ANKRD36, C1QTNF4, BIN1, ZNF891, DNAH1, PALM3, CASP3, SPMIP8, CYTH2, PCDHA4, PPP1R3F, SYNJ1, SLC66A2, PRMT2, ATF2, NRCAM, TXNIP, LRRC4B, GRM2, GNAZ, GABBR2, DGKB, PTPRN2, EDIL3, SLC18A3, ATP6V1B2, EPB41L3, MGAT4A, GPR158, PCDHB16, NFYA, GNG3, ZNF333, NYAP2, ENDOG, CDKN2D, CNTNAP5, PIANP, RGS17, RBM5, NMNAT2, PURG, SLIT3, ID4, DTX1, RSRC2, TLCD3B, PI4KB, PPP1R1A, HECW1, PYCR1, PCDHB6, PLPPR2, TMSB15A, SCART1, ANKRD36C, ELAVL2, RAB3C, ADGRB3, C11orf96, SNTG2, SYT2, CTNNA2, FUT5, FAM78B, ATP6V0A1, PARM1, KCTD17, CDH20, PRR36, NAALADL1, ITGB1BP2, SYN2, RNF152, SECISBP2L, TLN2, SLC22A17, DLGAP2, SVOP, CRMP1, PDXP, BLK, NEURL1, GPR6, AP3B2, COX6B2, PARP16, GPATCH2L, SCNN1D, CYTH1, SMIM10L2B, ESRRG, POGZ, REPS2, MARCHF1, CNRIP1, ZBED6, SYNGR3, ITGA4, ANKMY1, ETNK2, TAGLN3, COMMD7, AMFR, PPP2R2B, NLGN2, LMO2, PACS2, PPP2R2D, ENOX1, CREB5, CELF5, CYP4X1, RGS7BP, SETD5, PEX5L, ADCYAP1R1, SDC3, FGF17, MANEAL, SRRM3, RXRG, UNC80, SBK2, BAALC, NALF1, SORBS1, VEZF1, RYR1, GAS2L3, PTPRR, CABCOCO1, HLTF, PACRG, DYNC1I1, ING4, GPM6B, LRRC10B, CCDC50, NSG1, SYNGR1, GPR137C, DPP10, DIRAS1, RSBN1, SARAF, SNED1, TMEM120B, PPP1R17, TSPAN7, LRFN2, PABIR2, IL7, TSSK3, SPDEF, EML6, PDRG1, INSM1, ACSL6, NOS1AP, KDM7A, SSU72, THAP2, HTR7, SPOCK3, AMBRA1, ATAD3C, NCAN, TET2, AVP, UBN2, INSM2, WSCD1, PBX3, VEGFC, TBC1D10C, TBC1D25, ERFL, FNDC5, PCDHB8, PRMT8, ROBO1, NICOL1, INA, ZNF184, ASIC2, NSMCE1, CACNA2D3, ANKS1B, CDH22, SLC35E2B, TBC1D10B, STAR, KIRREL2, HBZ, PNPLA7, NECAB2, VWA5B1, RBP1, AKAP6, SNCB, AP2A2, SLC23A2, RPS6KL1, GZMM, KALRN, ANO8, ANKRD36B, ENPP6, SMARCC2, ASXL1, CLDND2, FIMP1, YPEL1, ZNF512, SENP7, MMS19, PLA2G12B, CBX4, ACVR1B, TMEM94, CRB2, TMEM74, CD200, SEC31B, TRH, DLC1, SYBU, GRIA2, RTN1, GNG4, DCTN2, SPAG9, DISP3, MYCBP2, PAFAH1B3, PTPRO, LRRC7, TRPC7, SCG2, RUFY2, KLHL17, CEP44, CEP290, SLC5A7, GALNT9, PRKN, NEFL, LIN7B, RYR2, ARHGAP33, COCH, GUCY1B1, SBK1, SGPP2, CACYBP, GABRG2, SEMA3D, TNS1, SCG3, TCEA2, PITPNM3, DOP1A, PKIA, SYT5, SPACA9, NBAS, LRFN1, PORCN, KCNG2, SERGEF, AMH, PCDHB7, GCNA, PHF21B, KCNJ9, ABTB3, HDAC5, LHX3, GPR153, C20orf203, CLASP2, RBM4B, B4GALT5, TPPP3, CARM1, SPOP, FXYD6, ZSCAN5C, SEMA3C, TOX3, HCRTR1, GPR155, GRIK3, PAQR9, VAMP2, SMIM29, DEDD2, DOC2A, EBF4, KMT2C, CEP97, ZBTB46, LSM11, TUBB2B, SPIN1, CD68, SEMA4D, H3Y1, MFAP4, NHS, NBPF9, ULK1, GFY, MAP6, SHISA7, FGF8, WBP1, GPX3, ZNF678, TRMT9B, RUFY3, GRIN3A, SLC35F1, DOT1L, MTCL2, ABCA2, NPPC, HGFAC, CACNA1G, CACNA1H, PDGFRA, RBPJ, DYRK2, HSP90AA1, MAOA, DAB1, CYP2E1, PCDHGA12, PID1, PCNX2, EZHIP, RIMS4, GRIK2, KCNH1, SEPTIN5, SRRM4, MCF2L, GDAP1L1, MPZ, PCNT, FAM222A, DCTN1, GNG8, PCDH9, PJA2, RIMKLA, MYO5A, DCC, PDE1C, SLC27A1, R3HDM2, SEMA4G, STK32B, KCNH6, RSPO2, HRH1, EVI2A, APBA2, APBB3, BTBD17, P2RX6, NCAM2, PWWP3A, FAM90A1, EPHA3, SNCA

Column: NIHMS1933889-supplement-2.xlsx-fALS_MN_DE_Genes_By_Mutation-SOD-TARDBP-PFN1_Overlap_Down
Caption: and found a substantial overlap in differentially expressed genes across fALS mutations (Figure S2D; **Table S1**)
Genes (450): TCAP, GLB1L3, GRIA4, DGKI, ATG16L1, CAMK2N2, RASGEF1B, TMEM201, SEPTIN6, EFNA3, CGA, KCNT1, NEFM, MON1A, MAPT, AGAP2, THRA, INKA1, RTN2, SELPLG, MAST1, XKR4, SOX8, ALK, SYT4, PCDHB13, NCAM1, ABLIM3, HLF, CELSR3, ARK2C, MTSS1, RAPGEF1, ATP1B2, RASA3, SFMBT2, MPRIP, HS3ST2, GABRA3, DNAH17, KCTD7, TPBGL, ANKH, ANKRD13D, TNR, ASTN1, CDHR3, GIPR, EFNA2, HHATL, TSHZ1, PCDHB10, MAP3K10, FXYD7, RGS11, CRACD, CLVS1, SPTBN1, ATP8B3, FAM131C, ZNF316, GOLGA7B, WDR17, AJAP1, KCNK12, CADM3, NDRG4, IGLON5, TAFA5, MINAR1, SNAP25, PCDHB9, KIRREL3, PPFIA2, PLD6, PITPNM2, POLK, CACNG7, TNIK, TMEM273, SHC4, RASSF5, PTCHD1, SPOCK1, TLE1, SLC12A5, FAM171A2, PLEKHO1, PEX6, RNF122, NRG3, SH2D7, GPR26, MDGA1, DDAH2, SYN3, DLG4, PTPRN, MLXIP, MGAT5B, CLIP2, C2CD2L, TECPR1, SYP, JPH3, PKD1, SHC3, TCEAL5, MAPK8IP1, IFT172, NAPB, NOVA2, NCALD, SHD, SGIP1, CORO2B, FAM167A, PGM2L1, STC1, RET, TRIO, CLEC4F, HSPA1B, VASH2, NPTX1, HECTD3, ONECUT1, GFOD2, LRRTM1, PIK3CD, DISP2, HIC1, PCDHA2, PCSK1N, SHANK1, ARHGEF25, HPCAL4, MAP1B, KLHL29, CBARP, GNAO1, DUSP4, PTPRH, NFASC, GRK5, PRPH, GRIK4, CHST1, PLCL1, MAPK12, NAV1, NPDC1, CELF4, VGF, LZTS1, TTC3, HECTD2, DRD4, SPON2, TMEM130, STX1A, SOX11, CPLX1, TPPP, TMOD1, MAPK10, AKAP1, ISL2, SLC17A7, FAM20C, LMBR1L, RAPGEF6, MATCAP1, ADARB2, SPTBN4, NRXN2, SYT11, ZMIZ1, ATP8A1, ZNF704, TACC2, ADAM22, TRIM67, B4GALNT1, ARHGEF10L, CDK5R2, NETO1, PIK3C2B, COL22A1, SORBS2, STMN2, MADD, KCNQ2, PPP2R5B, CDK5R1, PHF2, KCNA2, UNC13A, BRSK2, ONECUT2, TTLL11, DSCAM, TBC1D24, OLFM1, PRPF40B, DLL4, CHAT, TSHR, CHD4, NAT16, C14orf132, C1orf226, PNMA2, DMTN, DUSP7, MEIS3, TP53BP1, SCRT1, KCNMA1, ANKRD30B, LRRC27, JAKMIP1, PRRT2, SLC1A2, SAMD14, GRK2, USH2A, DPYSL3, NUMBL, ACTL6B, KIF25, NTM, CACNB4, ACAP3, SPAG17, TMEM196, GPAT4, ATP2B3, RFX1, EPHA10, PIP5K1C, ZBTB20, TMEM145, TH, MEX3B, LONRF2, TMEM59L, PCP4, BTNL9, PPFIA4, PHF14, KATNAL1, ARID1B, ARHGAP26, VSTM2B, FRMPD3, CPNE7, ONECUT3, SSC5D, KCNK3, ADRA1B, KSR2, TMEM132E, C3orf80, CNTNAP4, HIVEP2, APC2, SCUBE1, MARCKS, ST8SIA2, KIF5A, ATXN1, ZCCHC18, HRH3, KCNC1, FAM89B, CNR1, MICAL1, HRK, SHISAL1, TTBK1, SSTR5, ZBTB16, IGFN1, DGKD, SLIT1, SAMD11, UHRF2, LRRC26, AMPH, NKAIN1, PTPRS, GAP43, TSHZ3, CNIH2, SCRT2, DNAH2, KLF7, CCDC92B, CBX8, KCND3, AAK1, SIGLEC1, PAK3, DUSP9, PLEKHD1, DUSP8, AGTR1, RUNDC3A, SCN3B, CRHR2, FGF14, ATXN7L2, EYA1, KLHL42, UNC5A, SMARCA2, INAFM1, NAV3, GUCY1A2, ELMOD1, SEZ6L, LRRC37B, CAMK2N1, ANKRD13B, CSPG5, CELF6, FLRT1, SSBP4, HLA-DRB5, ATP1A3, PCDHGB6, CHRNA4, TMEM74B, TRIB2, SPATS1, FLT1, MTCL3, KIAA1549L, GPRIN3, HTR1B, CHD5, KCNB2, ADGRA1, CHD3, KHDRBS3, DUSP28, USP35, STKLD1, ARMCX5-GPRASP2, STMN4, DOCK4, DCHS1, RASGRP2, HMX3, ARHGDIG, SLC28A1, PANX2, MPPED1, ASIC1, ZEB1, NEDD4L, GRB10, SPOCK2, TNFRSF4, TAOK2, PPP1R21, GRIA3, TMEM176A, ROGDI, PPFIA3, ATP8B2, PIK3R1, ZBTB7C, NRP1, AJM1, SPATA46, PCDHB14, TMEM132A, PDE1B, ADCY8, NDRG2, ZFYVE28, CPLX2, TSHZ2, CAMKK1, NES, MAZ, ZNF570, ATF7IP, SLCO5A1, PGBD5, CELF3, ABLIM2, CBLN1, FZR1, TCERG1L, ZNF532, ELAVL3, THBS2, KCNH4, GPRIN1, GRID1, KIF26A, L1CAM, NTNG2, HGF, SYN1, TMEM63C, PLA2G4C, CRTC1, FAIM2, CAMKV, ISLR2, ADAMTS10, NSG2, SEMA6C, PLXNA1, MGAT4C, SUN2, GALNT16, HSPA6, STUM, ROBO2, CDH4, FBXL16, TMEM132D, TMEM176B, TTC9B, C3orf70, BSN, TBKBP1, PXDNL, C20orf204, SEZ6, SV2C, RTL1, STMN3, ECPAS, MPP3, TANC2, KCTD16, CACNA1E, NALF2, KLC4, TMC3, HSPH1, PRKCE, LIFR, SKOR1

Column: NIHMS1933889-supplement-2.xlsx-TARDBPG298S_DE_Genes_MNvsCN-MN_Up_specific
Caption: and found a substantial overlap in differentially expressed genes across fALS mutations (Figure S2D; **Table S1**)
Genes (1568): TNNT2, CST5, SNX2, VWA2, NAE1, RAD51D, CIMAP3, CAAP1, CSGALNACT1, BCL2L12, LACTB2, BTBD1, BAK1, SFR1, CCDC138, DMD, CDC6, IGF2BP3, GTF2E1, HOXB1, TAF1B, E2F8, RGS6, PIM2, PEX13, ZCCHC24, UGCG, CCNYL1, USO1, MCU, PLK2, AGL, C17orf58, FA2H, STYK1, RAB42, ARL13B, RUVBL1, DSE, TLCD1, F5, SEC14L2, EZR, TAFA3, KRT80, CLP1, TEAD1, SOWAHB, TSNAX, KCNJ8, S100A16, FIRRM, CDCA7, RNF128, RCAN1, ATP12A, SLC25A30, SRP9, ZNF649, NHERF1, TROAP, KIF4A, RBBP8NL, LMCD1, ZNRF3, KLRG2, GTSE1, ALDH4A1, PRDM1, TXNDC17, FRMD4B, RHNO1, SNX5, KLLN, TMEM252, OXER1, STK26, ALDH1B1, PRRG1, SLAMF9, FST, PPME1, GMPPB, ZCCHC10, TWSG1, CCNC, BZW1, FAM114A1, DHRS4, OSBPL1A, API5, SACK1D, METAP1, PKP3, SCARB1, NPPB, TRPC6, HEATR5A, CHMP2B, SKP2, FAM117A, MAPK14, CYFIP1, OIP5, CBR1, ADAMTS8, TNS3, DNAH11, PARP14, CCNB2, TFDP1, TMEM177, RILPL2, CCDC8, DEK, APEX2, CHEK2, KIF18B, GSR, SERP1, ACTR2, CDC50B, SMU1, FOLR1, SF3A3, AURKB, TGFB2, PAPSS2, KITLG, PATJ, ALPK3, TMPRSS3, LRRC2, UCP2, CD177, CALCR, NR2F2, PTGR2, CHCHD7, NDC1, PLEKHG6, SAV1, GLIPR2, SEC24D, RNF135, SEC14L6, MYOZ2, PMCH, CTPS1, C1orf210, AHSG, CHRAC1, TMEM254, TMEM243, MCL1, BMP4, STAP2, RWDD4, NTN4, ARHGAP23, SLC31A1, TMPRSS13, TEK, DSN1, CXCL6, MKI67, GPR160, SCD5, CAPN2, PLA2G2A, IGFBP3, CKS1B, NIPAL1, TRIP6, SASH1, AK2, CRIPTO3, SGMS2, RAVER2, ALDH2, MATN3, WNT6, NOCT, FYB2, PRSS57, ZNF850, RAB17, SLC39A4, RUNX2, LYN, PYCARD, STON1, RAP2B, HSBP1L1, RBPMS2, SLC16A1, GHR, HAT1, PUDP, POLQ, HAAO, MX1, TULP3, EARS2, MAPKAPK3, SLC38A4, SPC24, SKIDA1, STX11, PNLIPRP3, CDC42EP3, METTL23, ZRANB3, FAM3C, METTL21A, SNAI3, PROS1, CLSPN, TBC1D13, SLC25A15, CES2, PLEKHF2, PEX10, SCNN1A, GABRP, PSMD6, POP1, CNIH4, EIF2S2, RETSAT, TIPARP, TRMT10C, NPNT, ANGPTL7, LRATD2, CSRP1, ACTC1, TMC4, NRROS, PAQR5, PLCD3, GINS2, GRHL3, SAR1B, SERPINB7, NID1, NCAPG2, MYL12A, FASN, ANKRD29, DMKN, SLC35G1, FAM222B, SLC2A3, ACSS3, MIS18A, DAAM2, GGT1, RHOD, GCDH, NDUFAF3, SLFN13, COL1A1, KIF23, NUCLEOLIN, BUB1B, MCM4, USP39, CLCA2, F2RL2, EIF2AK4, ECI1, DAG1, SIKE1, PTGIS, MPND, CEBPD, TOB1, TSPAN33, CIAO2A, TEDC1, GNG12, PRRX2, ZCCHC3, AREG, IQGAP2, SLC30A4, CA12, ZNF561, CREB3L2, MASTL, PARVG, LAYN, GLO1, PRPSAP2, COL2A1, BCKDHB, DNAH5, TRIM59, SLC52A1, EDN3, IL34, FRAT2, PSMA3, ENPP2, INKA2, SFTPD, OXSR1, BNIP3, GPC3, TMPO, CREG1, HOMEZ, VPS29, PSMG1, SNX4, SYT10, ANKRD33B, USP44, KCNF1, SPTSSB, EGFL6, SLC45A2, AKIRIN1, ME1, SNX18, LDHD, ZDHHC20, PRSS35, IL2RB, PALMD, SUSD3, GYG2, PCNA, SLC2A10, CXCL5, LSM1, PTGR1, CENPQ, CHAF1B, UQCC5, PGM2, ERG28, DCAKD, HMGN4, RPS27L, FBL, SOX6, DESI2, TWF1, PARP9, EIF2AK1, CCR7, ANLN, PEX3, EXOC3L1, IGF2, CYP26C1, RSPH1, SLC7A2, BTN3A3, RRM1, COL14A1, NCAPG, JMJD4, PANK1, RP2, ZW10, SNTB1, GDPD2, LAMP5, CHST4, EXO1, TICRR, CENPF, HMBS, RIC1, GRAMD2B, JPH2, HMSD, CALHM3, HSPA4, PDE5A, KYAT3, APLNR, RPE, SAMHD1, ZNF57, ZNF845, LGR4, CAMKMT, PLA2G3, MR1, TIMM29, SUGCT, HS3ST4, FCF1, FOXI3, C6orf120, FPGT, MALL, CPS1, PDE12, RMI2, HACD2, PODXL, RAB11A, SMUG1, GSTK1, HMCN1, HS2ST1, PLA2G4A, STK38L, MCM5, SLC33A2, BRIP1, DBF4, SNRPB, TEX15, MARCHF7, OVOL2, RHCG, COL9A3, HELLS, ZSCAN10, ZNF425, OXLD1, RRAS2, ASPH, SHROOM3, MCTP1, CDC14B, CLTRN, RARG, DPH6, SEPTIN10, SNAPC5, SCUBE3, MACC1, C1S, CMTM8, ARHGAP29, ANKRD45, CRIM1, EFNA5, EREG, BDNF, TCF7L1, PCBD2, SWAP70, GNB4, ACE2, ROR2, RAD18, FETUB, TRIB3, E2F1, LHCGR, FAM241A, MEST, JDP2, CHAMP1, KCTD1, TST, MAD2L1, HADH, SULF1, HPS6, PLPP1, CAST, MRPL13, MARVELD3, TMEM135, SAMD5, SHCBP1, HNRNPD, IFT70A, RPA1, MAGEF1, LITAF, AP1M2, TRDN, GAS7, SPP1, ARFIP1, TMEM97, IL36RN, DAP, EGR1, CRABP1, HAUS1, IMMP2L, CDKN3, CENPI, PLK1, RASL12, CDC25A, CD38, OTX2, CD1D, DDX21, IDO1, DSCC1, PPM1B, XIRP1, DHDDS, RAD51C, ZNF28, SOWAHD, RAD54B, SKA3, ARHGAP18, CDK15, TMEM64, AKAP5, RBM43, BICDL2, PHACTR2, NEIL3, LCN9, UBA2, YES1, PPIL1, ALDH18A1, PRDX1, CHST6, CASQ2, SERBP1, XBP1, BMPR1A, SYNPO, TRIOBP, ACTA2, CCDC80, FGFBP1, SHMT1, HASPIN, CRPPA, GPA33, MRPL47, CDNF, MFSD6L, HAUS6, MSRB3, DIPK2A, MAOB, BSPRY, ALDH9A1, CCDC77, AAGAB, LMO7, B4GALT2, ZNF563, CENPN, TLR2, COL21A1, ETV7, LRRC4C, LPAR1, CIP2A, SLC15A3, SLC52A3, DMBX1, SLC48A1, AP3B1, MATK, ISYNA1, TOM1L1, SLC1A3, DFFA, SEPTIN2, IPCEF1, MACROH2A1, EDAR, MED11, SLC35E3, SLC6A4, NUP107, GASK1A, PABPC4L, CAPN6, ZFP28, MICU2, SLC20A2, RAD51AP1, ZNF519, ST6GALNAC3, TP53, FBLN1, FANCD2, TCF21, RFWD3, RNLS, TMEM125, HBEGF, APOBEC3C, ITPRIPL1, CCDC85A, LAMA1, CDCA7L, MED4, MTHFD1, DIAPH2, PMM2, SETD3, UBXN11, BANK1, VTA1, PCGF6, KISS1, C22orf31, CERT1, MAL2, EPDR1, SNRPD1, TJP3, DRAM1, ZNF501, NUP43, DYNC2I2, TIPIN, ZFAND6, TRPC4, PRRG2, POLE3, PARD3B, KCNK5, RANBP17, KCTD20, UCN2, TSN, TM7SF2, KRT8, BFSP1, NASP, ALPL, SSC4D, FCMR, ITGB3BP, PLAC9, SLC40A1, TMEM171, APLN, EMG1, IFIT1, MMP19, DSP, TGM2, MOSPD1, DEPDC1, PARPBP, DCUN1D1, TDG, DLGAP5, PLEKHA4, SPA17, RSPO4, LRG1, CAVIN2, KDM6A, RAB7B, CYP1B1, STIL, RPS6, ASF1B, MAPK1IP1L, CTTNBP2NL, CCN1, TNNC1, SOX2, BMAL2, CSTA, IFT74, FSTL1, CLIC4, CRISP3, PIMREG, MSH2, SPRTN, TYW2, MAB21L4, TRPM5, ID3, CDH13, MTCH2, POC1A, PLAC8, CIDEA, KLHL34, ORAI3, LYPD6B, SAE1, DRC11, HSD17B14, GATA3, POMC, NPBWR1, TSFM, GGH, LRP2, GABRB2, ALDH6A1, CAT, RPL7L1, HIBCH, STXBP3, MED22, KCTD11, RPA3, GALNT5, CTSV, PYM1, APOO, DARS2, DHTKD1, SDC2, TDRD7, ITIH5, SULT1A2, ZFP36, TADA3, NANP, ABCA13, LAD1, RELB, SLC2A12, APELA, KIF2C, CD164, ARL1, TSPAN10, EXOC2, LRPPRC, NUDT5, TAP2, ESRP1, CYP2U1, SPTLC3, GMFB, USP18, PLS3, RFXANK, SLC16A5, PTBP3, FAM178B, TRUB1, DKC1, UGP2, CLDN11, POLE2, DENND10, NEK6, JCAD, IFI35, WDR41, CX3CL1, ARL6IP6, LAPTM4B, GCSH, ERVMER34-1, WDHD1, POC1B, VRK1, HADHB, COL3A1, MOV10, UEVLD, TRPV4, EIF3M, TMEM129, TGIF2, PALB2, TCIM, CYCS, RGS20, SNRNP40, CENPK, UTP3, ACOX2, CRIPTO, WWC2, CCDC169, MAT2B, CDC25C, PEX11A, MAP3K20, MAML2, PALS1, POLR1B, VCL, CCDC51, SELENBP1, RFC3, PLTP, POLR2D, LNX1, KNOP1, MOB3B, AXL, NGLY1, LRRC1, TCEA3, NEDD1, SLC49A3, PEPD, PLSCR1, MEAK7, CDC45, WIPI1, RAB38, MYL4, TMEM117, RNF144B, SGO1, VLDLR, MRPS17, CGAS, MEIS2, HMGN2, ELAC1, MAMDC2, IPO9, IFT38, SLC13A3, ALDH7A1, PCLAF, RABL2B, CENPM, STRN, C6orf132, BLACAT1, NYNRIN, OAS3, IFI6, FDXR, CDK6, CTNNB1, PDCD2, CPSF3, FAM20A, CLTC, PLAAT5, STAT1, EPSTI1, NUP37, HNMT, SLC29A2, SLC27A2, CD74, TACC3, NOSTRIN, FXN, ORC6, HEG1, CAVIN1, DCPH1, RITA1, CALCRL, KCNK2, CFAP95, STEAP1B, CNOT10, TSLP, PPT1, PGF, SLC25A13, SYNC, TOP2A, MELK, AIMP2, NUSAP1, UBFD1, YAP1, VGLL1, BARD1, CGNL1, PEX19, TXNDC12, MTM1, PIEZO2, ADHFE1, ADK, ADGRD1, RANBP1, LRRN1, MAG, LMOD1, NUAK2, MMS22L, AHR, KCNK7, MDFIC, STAMBP, PARD6G, IDE, POPDC1, SLC1A1, CCDC34, NAT2, TMEM230, FOXM1, OSR1, C1orf198, TMEM106B, RBM24, MEDAG, MIXL1, COA5, RAB29, FBLN2, TCN2, ADAMTSL4, METTL18, NGF, HIBADH, GCA, KLHDC7B, PDLIM1, SGCG, TMEM98, FAM162A, MTFR1, LMNB1, ATP6V0A4, RASL11B, SEC22B, SLBP, RFXAP, RAB11FIP1, LATS2, PHYH, EPB41L2, ZNF45, ECSCR, SCP2, GPX7, MATN2, RAP1B, HS1BP3, ANKRD1, GCAT, CYB5B, DIAPH3, IL17RE, ADAMTS12, TNFAIP6, TPM1, CDK2, NIPAL4, TMCO4, ENPP5, KRT18, PRDX6, CD52, NXT2, TRIM14, PTCD3, DIMT1, LAMP3, SYNPO2, ABCG2, C14orf119, ITM2A, METTL24, HYKK, CST6, DCPS, TK1, PDCD10, HACD4, TYMS, DHCR24, CSRP2, SLC16A12, PCK2, DYNC2H1, TMPRSS2, SPSB2, SPC25, SLC30A2, CEP55, SELENOP, HSD17B12, PLS1, CYP27A1, MRPS10, CHRNA6, RALBP1, NAP1L1, PRAG1, HSPA9, OSBPL9, TMEM47, LIMA1, WDR12, LGALS7, MOXD1, SOSTDC1, SRBD1, LRRC3B, AKR1B15, ATP1A2, RGS5, OTP, CENPW, GJA5, SERTAD2, CD2AP, NOS1, AHCY, HSD3B1, GSN, NSUN7, ZWINT, GPD2, DTWD2, NAA15, MRS2, POU5F1B, DNAAF19, TCOF1, PRTG, SIX3, CA3, CCKBR, PRDM5, ST6GALNAC2, LIMK2, IVNS1ABP, TAC3, ZFYVE21, POF1B, SLC25A17, PARD6B, EXTL2, MARCHF3, IFT22, CYREN, EID2, FZD7, BTG2, YBX3, ADH5, MSX2, TSPO, SNAPC1, CALD1, GASK1B, TGM4, HTRA4, ERCC6L, USP6NL, COMP, PBK, GSTT1, ACP3, GMNN, ABCA4, CYYR1, ABHD4, HPN, ZFP36L1, PAM, CDCA2, SNTA1, MED20, ZSCAN25, TRAF3IP2, ADAMTS19, PYGL, BRCA2, ASB9, PHAX, TMEM179B, SETD9, SLC7A8, SIGLEC6, C1QBP, MFAP5, RPAP3, HMGB3, POGLUT3, SPINK2, CXCR2, AURKA, ESCO2, PSG5, CADM1, PSAT1, HJURP, PSTPIP2, GRM8, PDZRN3, DDX60, EYA2, SLC15A2, C8orf58, PDCD6, UMPS, SNX24, ZNF253, SEMA5A, SERPINB9, IDH2, MACROH2A2, CPZ, MIPOL1, IQCH, NPY2R, SALL4, DAP3, COL4A6, AADACL3, TCAF2, SOX21, AMOT, DHFR, ACADM, RBBP8, OLFML1, TUBB6, DEPDC1B, TMEM88, NCAPH, POLA2, AUNIP, PRRX1, WIPF1, MTARC1, SPATA13, CFHR3, BGN, UBTD2, PTAFR, MOCS1, IRAG1, TMEM68, AJUBA, ELAVL1, ALDH3A1, NXPH2, SLC2A4, MCMBP, ANXA3, PLCD1, PHYHD1, NEK11, C11orf58, BET1, FOXE1, GINS4, CDCA5, CTAGE1, EDN1, CTF1, ANXA8, ZWILCH, GNPDA1, STARD8, EFNB1, KLK5, MGME1, IVD, PYDC1, ITLN2, MTARC2, CYP11A1, RAD54L, GPR183, KNL1, GPN3, FOXI2, AARD, CCDC172, SMARCA1, DMRTA1, EPHX3, IL23A, SIX1, TNFSF4, RAB19, VIL1, EFCAB10, CDK4, LAP3, EMP2, TIMP3, SLC66A3, CPXM1, FSHR, PRSS23, NFYB, TRIP13, SHROOM2, IER3IP1, NOLC1, STING1, MCM3, TNFRSF8, DDIAS, MTMR10, PIPOX, LPAR5, GSTA1, MND1, PAWR, BIRC5, TLCD4, PARVA, KIAA1755, PPM1D, EGLN3, CHCHD3, SUCLG2, UGT8, AGPS, LRBA, PDHA1, HMMR, FIBIN, TM4SF18, SLC30A9, ANXA7, SPCS1, SFXN2, PIP5K1B, MYOM3, TSLIG3B, CAV2, P3H2, RGN, PCSK9, CDK1, SMIM10, GSS, SLC15A1, FZD6, ERVH48-1, TMEM37, DAB2, NUDT6, MEGF6, PDHB, VAMP5, STK3, TXNDC9, SLC7A3, G3BP1, TCEA1, IRAG2, GINS1, DBI, BLM, RNASE1, GOSR2, HMGN1, ABI1, CDKN1A, SYDE2, PKP2, MYL7, TSPAN11, NPM1, NT5DC1, TMEM186, KLHDC7A, ILDR1, ERBB3, EID1, PECR, KCNJ15, MAT1A, TFG, C5orf22, ZNF860, DDX50, HAL, PTPN11, CCDC68, EFEMP1, PRPS2, PAQR8, FBXO28, PGRMC2, TP53I3, CDCA4, ANP32E, PRDX3, MCHR2, LPIN2, LCTL, SP8, RARS1, UBE2J1, PLA2G12A, CNN3, RRM2, CHAF1A, SEPTIN8, CAPN13, HSPG2, IRS4, FOXH1, WNT10B, FAM111B, KRT19, GTF3C4, ADRB2, SCO1, MCM2, CMTM4, CPA4, APOL3, SKA2, ANXA8L1, PSMA4, SOX15, GORASP2, SFN, RNF43, EPN3, TMEM139, EXOSC7, CLDN1, HKDC1, CDCA8, SDHD, KANK3, NPY5R, FOXL1, GGT6, TXN, NAA50, CTBP2, KCNE3, PPP1R3G, CCDC71, RTL9, FECH, PRICKLE3, GRK6, BRCA1, COL26A1, MCM10, ORC1, BTC, ANKRD2, MRPS18C, CLDN19, PWWP3B, BST2, VPS25, CENPH, SEPHS1, SLC25A43, MDM2, ZNF667, SPX, SRP19, LIN52, POP5, HIGD1A, JPH1, ADSL, NAV2, EXOSC3, FBXO36, EEF1AKMT2, CTDSPL, GEMIN4, MYBL2, RBKS, VAMP3, LRR1, DNAJC8, DYNAP, TMA16, CNMD, TMEM223, CD83, CPSF2, GREM1, OLIG3, CFTR, CLRN1, CBY1, SUPT16H, FEN1, ISLR, AGMAT, RAD51, TGS1, DDX18, PAICS, CAPZA1, UGT3A1, MRM2, JPT2, RNF175, GAB1, FGF2, PDGFRB, OSTC, FBXO22, UBE2C, TM4SF1, COBL, DTL, GDNF, GSTP1, TMEM69, ZNG1A, ANKRD9, COL4A5, SNAP47, CCR1, TNFRSF19, IGFL3, TNFAIP8, COA4, FTL, RBM12, UGDH, ESPL1, TSPAN6, CCNB1, DNAAF5, CCDC69, AIF1L, CFAP92, JADE3, NCAPD3, TSEN15, IMPACT, MAP7, NXN, TPD52L1, UNC5D, HDGF, KDELR3, FGD2, BRAP, SNAP29, LPAR4, WDR77, TIMCC, SH3D19, MNAT1, ABCD3, TEDC2, MCCC2, TRABD2A, GTF2H3, MOB3C, ZFP36L2, KIF11, TICAM1, GFPT1, TBX5, KIF20A, POFUT3, PEX11G, LGALS12, ZNF736, PHLDB2, HAPLN4, CCDC25, NANS, TMEM267, NDC80, CYBRD1, RBL1, MGST1, SCEL, ZNF385B, SAMD9L, FGF1, HPD, TMEM132C, OLFML2A, HSDL2, CSPG4, MASP1, CMPK1, DDR2, LYPD6, KDF1, NUF2, CENPA, PTPMT1, KLF5, MYOZ3, ERMN, TEX30, ANKRD40, ZNF185, ENOPH1, IFITM2, SMIM3, POLD3, NKX1-2, UPK2, BMP7, WFIKKN1, DNPH1, IP6K3, EAF2, HSH2D, EPAS1, MICAL2, ARTN, APOA1, DCLRE1B, PI4K2B, GRHL2, ACSF2, CDX4, PLEKHG7, MRPL16, P2RX7, TOMM34, PLD1, TNFAIP1, TUBG1, PACSIN3, FBLN5, VTCN1, SLC25A45, GSTCD, NLRX1, GLT8D2, XKR5, MYLK, SFRP5, VRK2, GJD3, MOB1A, PDK3, ILDR2, GTF2F2, AMOTL2, SIRAL1, EHD4, NFE2L2, INAFM2, ARHGAP11A, ZBED3, TIGD2, MYO3A, TTK, PRIM2, STYX, SLC25A21, ZNF790, NSMCE4A, FUOM, NTN1, FREM2, GALNT3, STOX1, ABCC6, MRPS16, BUB1, OXGR1, XRCC2, TNFRSF21, DENR, TENT5B
